Paper: PMC5815848
Gene lists read by software from the paper's tables and supplementary files (Rummagene). Names were converted to human gene symbols, whatever the organism studied; row order is not kept.

Column: elife-33420-supp1.xlsx-Nascent_proteome-Gene_Symbol
Caption: the unmodified peptides after AHA-biotin enrichment, and 835 AHA-labeled NSPs in the nascent proteome (**Supplementary file 1**)  Table of proteins identified in global brain proteome and nascent proteome.Related to Figure 1. List of genes identified by searching MS/MS spectra against three different databases, including Uniprot Xenopus laevis database, Xenbase, and PHROG and then converted to human homologs by gene symbol. From two independent experiments, we identified 4833 unmodified proteins in the global brain proteome (sheet 1) and 835 AHA-labeled NSPs in the nascent proteome (sheet 2)
Genes (830): AARS1 AASS ABAT ABCA3 ACADSB ACO1 ACO2 ACTA1 ACTA2 ACTB ACTC1 ACTG1 ACTL6A ACTR10 ACTR1A ACTR2 ACTR3 ACVR2A ACVR2B ADAR ADD1 ADGRB1 ADK ADSS2 AGO4 AHCYL2 AHDC1 AHNAK AK1 AK5 AKAP12 AKT2 ALDH3A2 ALDH5A1 ALDH9A1 ALDOC ANK2 ANK3 ANKRD13A ANKRD46 AP2A1 AP2A2 AP3D1 APBA1 APBB1 APC API5 APLP2 APOB ARF1 ARF3 ARL1 ARL6IP5 ARNT2 ARPP19 ARVCF ATF7IP ATL1 ATP12A ATP1A3 ATP1B1 ATP1B3 ATP2A1 ATP2A2 ATP2A3 ATP2C2 ATP5F1A ATP5F1B ATP5PD ATP6V0A1 ATP6V1A ATP6V1B2 ATP6V1E1 ATP6V1F AXIN2 B3GALT6 BARHL2 BCCIP BCKDHA BCR BRD3 BTF3L4 C9orf72 CACNA2D2 CALM1 CAMK1 CAMK1D CAMK2B CAMK2D CAMK2G CAMKK1 CAND1 CANX CAP2 CAPN1 CAPNS1 CAPNS2 CAPRIN1 CAPZA1 CAPZA2 CAT CBX1 CBX3 CCDC47 CCDC85C CCNB3 CCT2 CCT3 CCT4 CCT5 CCT7 CCT8 CD2BP2 CDC37 CDC42EP4 CDC73 CDH11 CDK5 CEP104 CEP170 CETN3 CHMP5 CHP1 CHTOP CIRBP CKB CKMT1A CKMT2 CLASP1 CLIP3 CLTC CNTN1 COL18A1 COPE COPS3 COX5A CPNE5 CPNE8 CPSF6 CPSF7 CRMP1 CRTC1 CRTC3 CS CSDE1 CSNK1A1 CTNNA1 CTNNB1 CUEDC1 CXXC4 CYP27C1 CYRIA CYRIB CYTH3 DAG1 DAPL1 DAZAP2 DBI DCTN1 DCTN2 DCX DDC DDOST DDX10 DDX17 DDX39A DDX3X DDX42 DDX5 DEK DENND1A DERA DHX15 DHX9 DIP2A DIP2B DIP2C DNAJB6 DNAJB7 DNAJC17 DNAJC7 DNM1 DNM1L DNPH1 DOCK1 DPYSL2 DPYSL3 DTNA DTNB DYNC1H1 DYNC1LI1 DYNLRB1 EBF1 EBF3 EBF4 ECE1 ECE2 EEF1A2 EEF1B2 EEF1G EHD3 EHD4 EIF2S1 EIF2S2 EIF3A EIF3H EIF3J EIF3K EIF3M EIF4A1 EIF4A3 EIF4B EIF4EBP2 EIF4ENIF1 EIF4G1 EIF4G2 EIF5 ELOB ELOC EMC8 ENO1 ENSA EPN3 ERCC5 ERO1A ESRRA ETF1 EXOSC7 FABP3 FABP7 FAM169A FAM174B FAM43A FARP1 FASN FAT4 FGD4 FKBP1B FLNA FLOT1 FLOT2 FNTA FOXM1 FOXP4 FRYL FSCN1 FSD1L FTSJ3 FUBP1 FURIN FUS G3BP2 GAPDH GCA GCAT GCC2 GDI1 GDI2 GET3 GGH GH1 GIT1 GLDC GLRX3 GNAI2 GNAO1 GOT2 GPAM GPATCH1 GPHN GPI GPT GPT2 GRIA2 GRIA4 GRIK2 GSK3A GSK3B GSTM1 GTPBP4 H1-0 H1-3 H1-5 H2BC11 H2BC18 H4C1 HCFC1 HDAC1 HDLBP HEATR5B HECTD4 HGS HIBADH HIBCH HK1 HK2 HMGCS1 HMGCS2 HNF1A HNRNPA1 HNRNPA2B1 HNRNPA3 HNRNPAB HNRNPC HNRNPD HNRNPDL HNRNPH1 HNRNPH2 HNRNPH3 HNRNPK HNRNPL HNRNPM HNRNPR HNRNPU HOOK3 HPCAL4 HS1BP3 HSBP1 HSP90AA1 HSP90AB1 HSP90B1 HSPA1A HSPA1L HSPA4 HSPA5 HSPA8 HSPA9 HSPD1 HYOU1 IFFO1 IFT56 IGF2BP3 IGSF3 IGSF8 ILF2 ILF3 ILK INA INPP1 IPO5 ITPRID2 IVD IWS1 JPT1 KCNIP1 KCNIP2 KDM5A KHDRBS1 KHSRP KIF1A KIF1B KIF1C KIF2A KIF5B KIF5C KIFBP KLC1 KLHL17 KPNA6 KPNB1 KRT12 KRT14 KRT17 KRT18 KRT19 KRT7 KRT75 KRT8 KSR1 L1CAM LAMB1 LAMTOR4 LARS1 LASP1 LBH LCMT1 LDB1 LGMN LIAS LIG3 LLPH LMNB1 LMNB2 LONP1 LRIG3 LRRC73 LRRN3 LUM MAP1A MAP2 MAP2K4 MAP2K7 MAP6 MAPK1 MAPK14 MAPK8IP1 MAPK8IP3 MAT2A MATR3 MBD1 MBD3 MCM2 MCM4 MCM7 MCPH1 MDH1 MDH2 MEAF6 MED1 MED12 MEN1 METAP2 MFF MGRN1 MICU1 MID1 MIER1 MINDY3 MKI67 MPHOSPH10 MPP2 MPRIP MRTO4 MSI1 MSI2 MTHFD1 MTMR7 MTREX MVB12B MYEF2 MYH10 MYH14 MYH9 MYL6 MYT1 NACA NAP1L4 NAPA NAPB NARS1 NAT1 NBEA NCALD NCAM1 NCAPD2 NCKAP1 NCKAP1L NCOA3 NCOA5 NDRG4 NDUFB6 NDUFV2 NECTIN4 NEFH NEFL NEFM NES NFASC NFYA NIPBL NMD3 NMT1 NMT2 NNT NOL4 NONO NOP56 NOTCH3 NPTXR NRXN2 NRXN3 NSF NSRP1 NT5C3B NUCLEOLIN NUP107 NUP205 NUP98 OXCT1 P4HB P4HTM PABPC1 PABPC4 PAK1 PAK3 PAPSS1 PAPSS2 PARP1 PARP14 PBRM1 PBX1 PBX2 PC PCBP2 PCBP3 PCCA PCDH19 PCDH7 PCDHGA3 PCDHGC3 PCDHGC5 PCM1 PCMT1 PCNA PDCD4 PDCD5 PDE1B PDE5A PDHB PDIA3 PDIA6 PDZD2 PEA15 PFDN2 PFKP PFN2 PGAM1 PGAM2 PGK1 PI4KA PIGT PIP4K2B PIP5K1A PIP5K1B PKLR PKM PLCB1 PLCB4 PLEKHG5 PLXNA1 PMP2 PNCK POFUT4 POGZ POLE3 POMC POR PPA1 PPFIA3 PPIB PPIF PPM1G PPP1CB PPP1R12A PPP1R14A PPP1R9A PPP2R1A PPP2R1B PRKAB1 PRKAR2A PRKAR2B PRNP PRP4K PRPF40A PRRC2C PRXL2B PSAT1 PSMA7 PSMC1 PSMC2 PSMC4 PSMC6 PSMD1 PSMD13 PSMD14 PSMD2 PSPC1 PTGDS PTGS2 PTPN9 PTPRD PTPRF PTPRN PTPRS PUF60 PUM1 PURB PUS3 PWP1 RAB13 RAB1A RAB3A RAB41 RAB43 RAB5A RAB5B RAB5C RAB6A RAB6B RABGAP1 RAC1 RAC3 RAD21 RAP1A RAP1GDS1 RAP2A RAP2B RAP2C RAPGEF2 RBM14 RBM17 RBM5 RBMS1 RBMS2 RECQL4 RFX7 RIMBP2 RIMKLB RIMS2 RIOK3 RNF114 RNF13 RNF40 ROBO2 RP2 RPGRIP1L RPL18 RPL21 RPL24 RPL36 RPS12 RPS15 RPS17 RPS21 RPS6KB1 RRP12 RRP7A RTCB RTN1 RTN4 RUFY3 RXRA RXRB SAE1 SAR1A SART1 SART3 SBF1 SCG2 SCG3 SCOC SEC63 SECISBP2L SELENOS SEMA6A SEPHS1 SEPHS2 SEPTIN7 SEPTIN9 SERPINE2 SERPINI1 SF3A3 SF3B2 SFPQ SH3GL2 SH3KBP1 SHANK2 SHMT2 SHTN1 SIN3B SIRT1 SLC12A6 SLC17A6 SLC17A7 SLC19A1 SLC1A3 SLC2A1 SLC38A3 SLC38A6 SLC3A2 SLC6A2 SLC7A2 SLC7A3 SLIT1 SLX9 SMAP2 SMARCB1 SMARCC1 SMARCC2 SMARCD1 SMARCD2 SMARCD3 SMC1A SMC3 SMC4 SMIM29 SMU1 SNAP25 SNCAIP SNCB SND1 SNRNP70 SNRPA SNRPG SNW1 SOX1 SPAG9 SPC24 SPOCK2 SPTAN1 SPTBN1 SPTBN2 SPTBN4 SQSTM1 SRCAP SRCIN1 SREBF2 SRI SRSF2 SRSF4 SRSF7 SSB ST13 STAU1 STIP1 STK24 STK3 STK4 STMN1 STMN2 STOML2 STOX2 STX16 STX1A STXBP1 SUB1 SUPT6H SVOP SYN2 SYNJ1 SYNPO SYP SYT1 SYT2 TANC2 TCERG1 TCF7L2 TCP1 TFDP1 TFDP2 THSD7A TIMM10 TLN1 TLN2 TMED10 TOM1L2 TOMM22 TOMM7 TOP2A TP53BP1 TPM3 TPT1 TPX2 TRAPPC3 TRIM69 TRIP12 TRPV1 TTC1 TTPAL TTYH3 TUBA1A TUBA1B TUBA4A TUBB TUBB2A TUBB2B TUBB3 TUBB4A TUBB4B TUBB6 TXNDC9 TXNL1 U2AF2 UBA1 UBAP2 UBE2G2 UBE2N UBE2S UBE2V1 UBE2V2 UBN2 UBR3 UBR4 UBTF UNC13A UNC13B USP7 USP9X VAMP1 VAMP2 VAMP3 VAT1 VBP1 VCAM1 VCL VCP VIM VMP1 VPS28 VPS37B VPS4A VSNL1 VTA1 WDR44 WDR47 WDR82 WTAP WWP2 XPNPEP1 XRCC6 XRN2 YLPM1 YME1L1 YWHAB YWHAE YWHAG YWHAH YWHAQ ZBTB33 ZBTB46 ZCCHC3 ZCCHC8 ZFR ZMAT2 ZMYM4 ZNF202 ZNF207 ZNF326 ZSCAN21 ZSWIM8

Column: elife-33420-fig3-data1.xlsx-Fig3B-RNA_splicing
Caption: Values of the fold changes in synthesis of all CPPs presented in Figure 3B
Genes (10): FUS HNRNPC IWS1 MTREX NONO NSRP1 PCBP2 SFPQ SMC1A SNW1

Column: elife-33420-fig3-data1.xlsx-Fig3B-Chromatin_remodeling
Caption: Values of the fold changes in synthesis of all CPPs presented in Figure 3B
Genes (10): ACTB CBX3 CTNNB1 H4C1 HNRNPC PBRM1 SFPQ SMARCD1 SMARCD2 SMARCD3

Column: elife-33420-supp3.xlsx-PANTHER_GO_annotation-Gene_Symbol
Caption: annotated to multiple cellular compartments, molecular functions, and biological processes with the PANTHER database (**Supplementary file 3**)  Table of proteins identified in VE-dependent nascent proteome.Related to Table 1. 83 CPPs are annotated to a variety of cellular compartments, molecular functions, and biological processes by using the PANTHER database
Genes (83): ACTA1 ACTA2 ACTB ACTC1 ACTG1 AP2A2 APLP2 ARNT2 ATP2A1 ATP2A2 CAND1 CAPZA1 CAPZA2 CBX1 CBX3 CCT7 CDH11 CLASP1 COL18A1 COX5A CTNNB1 CXXC4 DNM1L DPYSL3 EIF3A EIF4A1 FASN FUS H4C1 HDLBP HK1 HNRNPA1 HNRNPAB HNRNPC HSP90AB1 HSPA5 IWS1 JPT1 KIF1A KIF1B KIF1C KIF5C KRT7 KRT75 LGMN LONP1 MCM4 MDH2 METAP2 MTREX NACA NONO NSRP1 NUCLEOLIN PAPSS1 PBRM1 PCBP2 PCBP3 PMP2 PSMC6 PSMD2 RAB5A RAB5B RAB5C RPS17 SFPQ SHTN1 SMARCD1 SMARCD2 SMARCD3 SMC1A SNW1 SPTAN1 SPTBN1 STIP1 STMN2 SYP TLN1 TRIM69 TTPAL TUBA1A TUBA1B VIM

Column: elife-33420-supp4.xlsx-STRING_enriched_BP_Hum-matching_proteins_in_your_network_labels
Caption: to control from 0.5 (blue) to 2.0 (red), indicated at the right. See also **Supplementary file 4**  The enriched GO annotation in biological process of 83 CPPs.Related to Table 1. We identified the enriched GO annotation using both human and mouse protein interaction databases provided by STRING
Genes (14): ACTA1 ACTA2 ACTB ACTC1 AP2A2 ATP2A1 CAND1 CAPZA1 COL18A1 CTNNB1 EIF4A1 FASN FUS SMARCD1

Column: elife-33420-supp4.xlsx-STRING_enriched_BP_Hum-Unnamed_6
Genes (22): ACTA2 ACTB ACTG1 AP2A2 APLP2 ARNT2 ATP2A1 ATP2A2 CAND1 CAPZA1 CAPZA2 CBX3 CCT7 CTNNB1 DNM1L EIF4A1 FUS H4C1 HNRNPC HSP90AB1 SMARCD1 SMARCD2

Column: elife-33420-supp4.xlsx-STRING_enriched_BP_Hum-Unnamed_7
Genes (25): ACTB ACTC1 ACTG1 AP2A2 APLP2 ARNT2 ATP2A1 ATP2A2 CAND1 CAPZA1 CAPZA2 CDH11 CLASP1 CTNNB1 DNM1L HNRNPA1 HNRNPC HSP90AB1 HSPA5 IWS1 PCBP2 PSMC6 SMARCD3 SPTAN1 TUBA1A

Column: elife-33420-supp4.xlsx-STRING_enriched_BP_Hum-Unnamed_8
Genes (24): ACTC1 ACTG1 AP2A2 APLP2 ARNT2 ATP2A1 ATP2A2 CAPZA1 CAPZA2 CDH11 CLASP1 CTNNB1 H4C1 HSP90AB1 HSPA5 IWS1 NONO RPS17 SFPQ SMARCD2 SPTAN1 SPTBN1 TUBA1B VIM

Column: elife-33420-supp4.xlsx-STRING_enriched_BP_Hum-Unnamed_9
Genes (22): AP2A2 ARNT2 ATP2A1 ATP2A2 CAPZA1 CAPZA2 CLASP1 CTNNB1 DNM1L DPYSL3 HNRNPA1 HNRNPC HSPA5 KRT7 MTREX NONO NSRP1 RAB5A SMARCD1 SPTBN1 STMN2 TUBA1A

Column: elife-33420-supp4.xlsx-STRING_enriched_BP_Hum-Unnamed_10
Genes (27): APLP2 ATP2A1 ATP2A2 CAND1 CAPZA1 CAPZA2 CBX3 CCT7 CDH11 COL18A1 CTNNB1 DNM1L DPYSL3 HSP90AB1 HSPA5 LGMN MCM4 NACA NSRP1 PBRM1 PCBP2 PSMC6 SMARCD2 SMC1A SPTAN1 STMN2 TUBA1B

Column: elife-33420-supp4.xlsx-STRING_enriched_BP_Hum-Unnamed_11
Genes (25): ARNT2 ATP2A2 CAND1 CAPZA1 CAPZA2 CBX3 CLASP1 DNM1L DPYSL3 HNRNPA1 HSP90AB1 HSPA5 KIF1A NACA PBRM1 PCBP2 PSMC6 RPS17 SFPQ SHTN1 SMARCD1 SMARCD3 SNW1 SPTAN1 SPTBN1

Column: elife-33420-supp4.xlsx-STRING_enriched_BP_Hum-Unnamed_12
Genes (30): ATP2A2 CAND1 CAPZA1 CAPZA2 CBX3 CCT7 CLASP1 COL18A1 COX5A CTNNB1 DNM1L DPYSL3 HNRNPAB HSP90AB1 HSPA5 IWS1 KIF1C LONP1 MTREX NACA NUCLEOLIN PCBP3 PSMD2 RAB5A SFPQ SHTN1 SMARCD1 SMARCD2 SPTAN1 SPTBN1

Column: elife-33420-supp4.xlsx-STRING_enriched_BP_Hum-Unnamed_13
Genes (27): CAND1 CAPZA2 CLASP1 COL18A1 CTNNB1 DNM1L DPYSL3 HNRNPAB HSP90AB1 KIF1A LONP1 MTREX NACA NONO NSRP1 PSMC6 RAB5A RPS17 SHTN1 SMARCD1 SMARCD2 SMARCD3 SMC1A SPTAN1 SPTBN1 STMN2 TLN1

Column: elife-33420-supp4.xlsx-STRING_enriched_BP_Hum-Unnamed_14
Genes (25): CBX3 CLASP1 COL18A1 COX5A CTNNB1 CXXC4 DNM1L DPYSL3 H4C1 HSP90AB1 KIF1B KIF1C PSMC6 RAB5A SFPQ SHTN1 SMARCD1 SMARCD2 SMARCD3 SMC1A SNW1 SPTAN1 SPTBN1 TLN1 VIM

Column: elife-33420-supp4.xlsx-STRING_enriched_BP_Hum-Unnamed_15
Genes (24): CLASP1 CTNNB1 CXXC4 DNM1L EIF3A HDLBP HNRNPAB HNRNPC HSP90AB1 KIF1C MTREX NSRP1 PSMD2 RAB5A RAB5B SHTN1 SMARCD1 SMARCD2 SMARCD3 SNW1 SPTAN1 SPTBN1 STMN2 TLN1

Column: elife-33420-supp4.xlsx-STRING_enriched_BP_Hum-Unnamed_16
Genes (20): COL18A1 CXXC4 DNM1L DPYSL3 H4C1 HK1 HSP90AB1 LONP1 NUCLEOLIN RAB5A RAB5B RAB5C SHTN1 SMARCD3 SMC1A SPTAN1 SPTBN1 STMN2 TLN1 VIM

Column: elife-33420-supp4.xlsx-STRING_enriched_BP_Hum-Unnamed_17
Genes (21): CTNNB1 DNM1L DPYSL3 EIF3A EIF4A1 H4C1 HNRNPA1 HNRNPC HSPA5 KIF1A MCM4 RAB5A RAB5B RAB5C RPS17 SHTN1 SMC1A SNW1 SPTBN1 STMN2 TLN1

Column: elife-33420-supp4.xlsx-STRING_enriched_BP_Hum-Unnamed_18
Genes (20): CXXC4 DPYSL3 EIF3A EIF4A1 FASN H4C1 HNRNPAB HSP90AB1 KIF1C LONP1 PBRM1 RAB5B RAB5C SFPQ SHTN1 SMC1A SPTAN1 SPTBN1 STMN2 TLN1

Column: elife-33420-supp4.xlsx-STRING_enriched_BP_Hum-Unnamed_19
Genes (17): DPYSL3 EIF4A1 FUS HNRNPAB IWS1 JPT1 LGMN NACA PBRM1 RAB5C RPS17 SNW1 SPTAN1 SPTBN1 TLN1 TUBA1A VIM

Column: elife-33420-supp4.xlsx-STRING_enriched_BP_Hum-Unnamed_20
Genes (15): FASN FUS H4C1 HNRNPAB HNRNPC KIF1A NACA NUCLEOLIN RPS17 SFPQ SPTAN1 SPTBN1 STMN2 TUBA1A TUBA1B

Column: elife-33420-supp4.xlsx-STRING_enriched_BP_Hum-Unnamed_21
Genes (17): FUS HDLBP HNRNPAB HNRNPC HSP90AB1 HSPA5 KIF1C NUCLEOLIN SFPQ SMARCD1 SMARCD3 SPTBN1 STMN2 SYP TLN1 TUBA1B VIM

Column: elife-33420-supp4.xlsx-STRING_enriched_BP_Hum-Unnamed_22
Genes (13): H4C1 KRT75 LGMN NACA NONO SHTN1 SMARCD1 SMARCD2 SPTAN1 STMN2 TLN1 TUBA1A VIM

Column: elife-33420-supp4.xlsx-STRING_enriched_BP_Hum-Unnamed_23
Genes (10): HK1 HSPA5 LONP1 NUCLEOLIN PBRM1 SMARCD2 SMARCD3 SPTBN1 TUBA1B VIM

Column: elife-33420-supp4.xlsx-STRING_enriched_BP_Hum-Unnamed_24
Genes (11): HNRNPC MCM4 METAP2 NACA NONO NSRP1 PSMC6 SHTN1 SMARCD3 SMC1A TLN1

Column: elife-33420-supp4.xlsx-STRING_enriched_BP_Hum-Unnamed_25
Genes (10): HSP90AB1 METAP2 NSRP1 NUCLEOLIN PAPSS1 PBRM1 PMP2 PSMD2 SMC1A STMN2

Column: elife-33420-supp4.xlsx-STRING_enriched_BP_Hum-Unnamed_26
Genes (11): HSPA5 NACA NONO PAPSS1 PBRM1 PCBP2 PMP2 RAB5A SFPQ STMN2 SYP

Column: elife-33420-supp4.xlsx-STRING_enriched_BP_Hum-Unnamed_27
Genes (10): IWS1 NUCLEOLIN PAPSS1 PBRM1 PSMC6 RAB5A RAB5B SMARCD1 SMC1A TUBA1A

Column: elife-33420-supp4.xlsx-STRING_enriched_BP_Hum-Unnamed_28
Genes (10): KIF1A NONO PSMC6 PSMD2 RAB5C RPS17 SMARCD1 SMARCD3 SNW1 TUBA1B

Column: elife-33420-supp4.xlsx-STRING_enriched_BP_Hum-Unnamed_29
Genes (9): KIF1B PAPSS1 PSMD2 RPS17 SFPQ SMARCD3 SMC1A SPTAN1 VIM

Column: elife-33420-supp4.xlsx-STRING_enriched_BP_Hum-Unnamed_30
Genes (8): KIF1C MTREX PCBP2 RAB5A SMARCD1 SMC1A SPTAN1 SPTBN1

Column: elife-33420-supp4.xlsx-STRING_enriched_BP_Hum-Unnamed_31
Genes (10): LGMN PSMC6 RAB5B SMARCD1 SMARCD2 SNW1 SPTAN1 SPTBN1 STMN2 TLN1

Column: elife-33420-supp4.xlsx-STRING_enriched_BP_Hum-Unnamed_32
Genes (10): LONP1 PSMD2 RAB5C SMARCD2 SMARCD3 SPTAN1 SPTBN1 STMN2 TTPAL VIM

Column: elife-33420-supp4.xlsx-STRING_enriched_BP_Hum-Unnamed_33
Genes (9): METAP2 RAB5A SFPQ SMARCD3 SMC1A SPTBN1 STMN2 SYP TUBA1A

Column: elife-33420-supp4.xlsx-STRING_enriched_BP_Hum-Unnamed_34
Genes (9): NACA RAB5B SMARCD1 SMC1A SPTAN1 STMN2 SYP TLN1 TUBA1B

Column: elife-33420-supp4.xlsx-STRING_enriched_BP_Hum-Unnamed_35
Genes (7): NONO RAB5C SMC1A SPTAN1 SPTBN1 TLN1 VIM

Column: elife-33420-supp4.xlsx-STRING_enriched_BP_Hum-Unnamed_36
Genes (6): NSRP1 SFPQ SNW1 SPTBN1 STMN2 VIM

Column: elife-33420-supp4.xlsx-STRING_enriched_BP_Hum-Unnamed_37
Genes (5): PAPSS1 SMARCD1 SPTBN1 STMN2 SYP

Column: elife-33420-supp4.xlsx-STRING_enriched_BP_Hum-Unnamed_38
Genes (5): PBRM1 SMC1A STMN2 SYP TUBA1B
